Paper: PMC4964123
Gene lists read by software from the paper's tables and supplementary files (Rummagene). Names were converted to human gene symbols, whatever the organism studied; row order is not kept.

Column: jcav07p1396.nxml--Molecular_Function
Caption: Table **1**  Summary of differentially expressed genes associated with peptidase activity (GO:0008233) and showed positive associations to cancer invasiveness and metastasis in the transcriptome of urothelial carcinoma of urinary bladder (GSE31684)C1SCPEPCSK1FAPPCSK5ADAMTS3CPXM1PRSS35USP31SPPL2BAGBL2MMP28
Genes (12): PRSS35 PCSK1 SPPL2B ADAMTS3 MMP28 PCSK5 C1S AGBL2 CPXM1 CPE USP31 FAP
